Paper: PMC5780180
Source: Rummagene, which extracts columns of genes from supplementary tables. Genes are given as human symbols even where the study used another organism, and not in the table's order.

Column: mmr-17-01-0988.nxml--Gene
Caption: Taq™ II Kit (Takara) according to the manufacturer's instructions. The primers were present in **Table I**  The primer sequences for PCRGAPDHALPRUNX2OCNOPNOsterixOCT4NanogSOX2c-myc
Genes (6): POU5F1, GAPDH, SPP1, SOX2, RUNX2, BGLAP
